Paper: PMC6322356
Gene lists read by software from the paper's tables and supplementary files (Rummagene). Names were converted to human gene symbols, whatever the organism studied; row order is not kept.

Column: molecules-23-03246.nxml--Genes
Caption: R values of 12 intersection proteins from the compound-target and protein-protein-metabolites were shown in **Table 3**  12 intersection targets with average shortest path length and betweenness centralityHSP90AA1PCNAANXA2PRDX6PCALBSOD2APOA1FGACTHAKR1C2CES1
Genes (12): AKR1C2 ALB ANXA2 APOA1 CES1 CTH FGA HSP90AA1 PC PCNA PRDX6 SOD2
